Gene lists read by software from the paper's tables and supplementary files (Rummagene). Names were converted to human gene symbols, whatever the organism studied; row order is not kept.

Genes (10): KRT9, SNRNP200, SPRR2D, DYNLL1, COTL1, NUCLEOLIN, TMED2, ALDH3A2, DSG1, TNC
Column: 12253_2020_Article_849.nxml--Gene_symbol
Caption: 1164 proteins were identified with at least **2**  Data of identified proteinsTNCTMED2DYNLL1COTL1SPRR2DNCLSNRNP200ALDH3A2DSG1KRT9

Paper: PMC7471140
